Paper: PMC10881074
Gene lists read by software from the paper's tables and supplementary files (Rummagene). Names were converted to human gene symbols, whatever the organism studied; row order is not kept.

Column: sciadv.add9084_sm.pdf-26-Unnamed_0
Genes (10): ARPC2 BRK1 CAPZA1 CAPZA2 CAPZA3 CAPZB NCKAP1 RRAGC VPS35 WASHC1
